Paper: PMC7982650 (part 18 of 45)
Source: Rummagene, which extracts columns of genes from supplementary tables. Genes are given as human symbols even where the study used another organism, and not in the table's order.

Column: Data_Sheet_2.xlsx-Table_S6-Unnamed_4
Caption: (Ishigaki et al., 2020). The details of the two GWAS data are provided in **Supplementary Table 1**  Click here for additional data file
Genes (2024): A2M, A4GALT, AAAS, AAK1, AARS1, AASDHPPT, ABCC9, ABCE1, ABHD2, ABI2, ABTB1, ACADVL, ACAN, ACHE, ACIN1, ACOT7, ACSL3, ACTA2, ACTB, ACTC1, ACTG1, ACTG2, ACTN1, ACTN4, ACYP1, ADAM12, ADAM33, ADAMTS1, ADAMTS10, ADAMTS12, ADAMTS15, ADAMTS2, ADAMTS4, ADAMTS8, ADAMTS9, ADAMTSL2, ADAMTSL3, ADAP2, ADCY3, ADCY5, ADCY6, ADD1, ADGRA2, ADGRB3, ADGRF5, ADGRL1, ADGRL3, ADIRF, ADRA1A, ADRA2A, ADRA2B, ADRB1, AEBP1, AEBP2, AFAP1, AFAP1L2, AGA, AGAP2, AGBL5, AGGF1, AHCTF1, AHDC1, AK1, AKAP12, AKAP6, AKT3, ALDH1A3, ALDH1L1, ALDH1L2, ALDOA, ALG9, ALKBH2, AMFR, AMIGO2, AMOTL1, AMPD2, AMPH, ANAPC13, ANAPC15, ANGEL2, ANGPT1, ANGPT2, ANGPT4, ANGPTL1, ANGPTL2, ANK3, ANKRD10, ANKRD34C, ANKRD62, ANKS1B, ANO1, ANTXR1, ANXA5, ANXA6, ANXA7, AOC3, AOPEP, AP2M1, AP3D1, AP3M2, APBB1, APBB2, APCDD1, APEX1, APOD, APOLD1, APP, APPL1, ARFIP2, ARGLU1, ARHGAP1, ARHGAP10, ARHGAP15, ARHGAP17, ARHGAP24, ARHGAP26, ARHGAP29, ARHGAP35, ARHGAP42, ARHGAP44, ARHGDIB, ARHGEF10L, ARHGEF17, ARHGEF2, ARHGEF25, ARHGEF7, ARID5A, ARID5B, ARL16, ARL2, ARL3, ARPC1A, ARPC2, ARPC5L, ARPP19, ARSB, ARSJ, ARTN, ARV1, ASAH1, ASAP2, ASB2, ASPA, ASPN, ASTN1, ATAD3A, ATE1, ATF3, ATF4, ATL1, ATN1, ATP10A, ATP1A2, ATP1B2, ATP2B4, ATP6V0A1, ATP6V0D1, ATP6V1D, ATP6V1G2, ATRN, AUH, AVPR1A, AXL, B3GALNT1, B3GNT2, B3GNT9, B9D1, BABAM1, BANF1, BATF3, BBX, BCAM, BCAS3, BCCIP, BCKDHB, BCKDK, BCL2L13, BCL6, BCL9L, BECN1, BET1L, BHLHE22, BIRC2, BIRC6, BLOC1S5, BMERB1, BMI1, BMP1, BMP5, BMPR1A, BMPR2, BORCS7, BPI, BPNT2, BRWD1, BSG, BST1, BTF3L4, BTG2, BTG3, BTNL9, C11orf96, C12orf57, C14orf180, C1D, C1GALT1C1L, C1QTNF1, C1QTNF2, C1QTNF4, C1QTNF5, C1QTNF7, C1R, C1S, C1orf198, C1orf50, C1orf54, C20orf202, C2orf81, C3orf70, C5orf24, C5orf46, C7, C8orf48, C8orf88, C9orf153, C9orf78, CA4, CABCOCO1, CABIN1, CABP1, CACFD1, CACNA1A, CACNA1C, CACNA1H, CACNA2D1, CACNB2, CACNB3, CADPS, CALD1, CALHM2, CALHM5, CALM1, CALM2, CALU, CAMK1, CAMK1G, CAMK2G, CAMK2N1, CAND2, CAP1, CAP2, CAPN2, CARHSP1, CASQ2, CAST, CAV1, CAV2, CAVIN1, CAVIN3, CBFA2T3, CBL, CBLN1, CBX6, CBX7, CC2D2A, CCDC102A, CCDC102B, CCDC117, CCDC127, CCDC144A, CCDC146, CCDC174, CCDC184, CCDC3, CCDC34, CCDC47, CCDC50, CCDC74A, CCDC8, CCDC80, CCDC85B, CCDC89, CCDC92, CCL2, CCL21, CCL8, CCN1, CCN2, CCN4, CCN5, CCNB1IP1, CCND1, CCND2, CCNI, CCR10, CCS, CCSER2, CCT2, CCT4, CD151, CD248, CD36, CD46, CD59, CD63, CD9, CDC34, CDC42BPA, CDC42EP4, CDH11, CDH26, CDH6, CDK11B, CDK15, CDK5RAP2, CDKL1, CDKN1A, CDKN1C, CDR2L, CDX1, CEND1, CENPP, CENPV, CEP126, CEP43, CEP85L, CERCAM, CFAP300, CFAP36, CFAP68, CFL1, CGGBP1, CGNL1, CHCHD5, CHD2, CHD9, CHERP, CHID1, CHMP3, CHN1, CHRD, CHST2, CHST3, CHSY1, CHSY3, CHTOP, CHURC1, CIAO2B, CIAPIN1, CILK1, CIRBP, CISD1, CKB, CKMT2, CLCC1, CLDN12, CLEC11A, CLEC18A, CLEC18B, CLIC4, CLIP1, CLIP3, CLMN, CLSTN2, CLYBL, CMAS, CMTM5, CNN1, CNN3, CNOT1, CNPY4, CNRIP1, CNTN4, COA1, COA5, COA8, COG2, COL10A1, COL12A1, COL13A1, COL14A1, COL16A1, COL18A1, COL1A1, COL1A2, COL25A1, COL3A1, COL4A1, COL4A2, COL4A3, COL4A4, COL5A1, COL5A2, COL5A3, COL6A1, COL6A2, COL6A3, COL8A1, COL9A1, COLEC10, COLEC11, COMMD1, COMMD6, COPG1, COQ9, CORO2B, CORO6, COX11, COX14, COX20, COX4I2, COX7A1, COX7A2, COXFA4L2, CPA1, CPA6, CPE, CPED1, CPSF3, CPT1A, CPXM1, CRCP, CREB3L2, CREB5, CRIM1, CRIP1, CRIP2, CRIPT, CRISPLD2, CRMP1, CROT, CRTAP, CRTC3, CRYAB, CSDC2, CSE1L, CSF1, CSNK1E, CSPG4, CSRNP3, CSRP1, CSRP2, CST2, CTBP2, CTDSPL, CTF1, CTHRC1, CTNNA3, CTNNBL1, CTSK, CTXN1, CUL1, CUL3, CUL5, CWC15, CYB5R3, CYBRD1, CYGB, CYP4F12, CYP4F3, CYP4X1, CYSLTR2, CYSTM1, CYTH2, CYTH3, DAAM2, DACH1, DACT1, DACT3, DAPK3, DBN1, DCAF11, DCBLD1, DCBLD2, DCLK1, DCLK2, DCLK3, DCN, DCTN2, DCTN4, DCTN6, DDB1, DDIT4L, DDR2, DDX21, DDX23, DDX5, DDX52, DDX54, DEGS1, DELE1, DENND2A, DENND2B, DENND5A, DENR, DES, DEXI, DGKB, DGKG, DGKH, DHX29, DHX9, DIXDC1, DKK3, DLC1, DLG1, DMAP1, DMPK, DMWD, DNAH2, DNAJB2, DNAJB4, DNAJB5, DNAJC18, DNAJC21, DNAJC27, DNAJC7, DNTTIP1, DOK6, DPP9, DPT, DPY19L4, DPYSL2, DPYSL3, DRC12, DRG1, DSE, DSEL, DSTN, DTX3, DUS4L, DUSP14, DUSP26, DUSP28, DXO, DYNC1I2, DYNC1LI2, DYNC2H1, DYNLL1, DYNLT1, DZIP1, DZIP1L, EBF1, EBF2, ECE1, ECM1, ECM2, ECPAS, ECRG4, EDIL3, EDNRA, EDNRB, EEF1A1, EEF2, EFEMP1, EFEMP2, EFHD1, EFNB3, EFS, EGFLAM, EGFR, EGLN2, EGR1, EHBP1, EHD1, EHD2, EHD3, EHMT2, EID1, EIF2B5, EIF4A1, EIF4A2, EIF4B, EIF4E2, ELAVL3, ELK4, ELN, ELOVL4, ELP2, EMC10, EMC6, EMC7, EMC8, EMILIN1, EMP1, ENAH, ENC1, ENDOD1, ENG, ENO3, ENOX1, ENPEP, ENTPD1, ENTPD6, EPAS1, EPB41L1, EPB41L2, EPB41L4A, EPB41L5, EPHA3, EPHB6, EPHX3, EPN1, EPN2, EPOR, EPS15, EPS8, EPS8L1, ERI3, ERICH4, ESAM, ESRRA, ESYT1, ETS1, ETV1, EVA1B, EVA1C, EXOSC7, EXT2, EXTL2, F2R, F3, FABP4, FABP5, FADS3, FAM107B, FAM120A, FAM13C, FAM162B, FAM174A, FAM228A, FAM228B, FAM229B, FAM241A, FAM81A, FAP, FAS, FAT1, FAT3, FBL, FBLIM1, FBLN1, FBN1, FBXL13, FBXO17, FBXO32, FBXW7, FCMR, FEM1B, FERMT2, FEZ1, FGF1, FGFR1, FHL2, FHL3, FHL5, FHOD1, FIGN, FILIP1, FILIP1L, FJX1, FKBP10, FKBP3, FKBP5, FKBP7, FKBP9, FLOT1, FMO2, FMOD, FN1, FNDC1, FNDC4, FOS, FOSB, FOXC1, FOXC2, FOXF1, FOXF2, FOXK2, FOXL1, FOXP1, FOXP4, FOXS1, FPGS, FRK, FRMD3, FRMD4A, FRY, FRZB, FSTL1, FSTL3, FTSJ3, FUBP3, FUS, FXN, FXR1, FXYD1, FXYD6, FZD10, FZD7, GABBR1, GADD45B, GALNT14, GALNT16, GAR1, GAS1, GAS6, GATD3, GBP2, GDF11, GEM, GFPT2, GGNBP2, GGT5, GINM1, GJA4, GJC1, GLI2, GLI3, GLIPR2, GLIS2, GLOD4, GLRX3, GLT8D2, GLUD1, GNAI1, GNAS, GNB4, GNE, GNG11, GOLGA4, GOLGA8B, GOLPH3, GPAT2, GPBAR1, GPBP1L1, GPC1, GPR153, GPR161, GPR162, GPR176, GPR20, GPR4, GPRC5A, GPX3, GPX8, GRID1, GRIK1, GRIK3, GRIN2C, GRIP2, GRK5, GRWD1, GSC, GSN, GSR, GSTA4, GSTM3, GSTM4, GSTM5, GSTP1, GTF2I, GUCY1A1, GUCY1A2, GUCY1B1, GYS1, H2AJ, H3-3B, HACD1, HADHB, HAND2, HAPLN2, HAPLN3, HAS1, HBS1L, HBZ, HCFC1R1, HDAC10, HDDC2, HDGFL3, HDHD2, HDLBP, HECTD1, HEMK1, HERC4, HES1, HES4, HEXD, HEY1, HEY2, HEYL, HGD, HGF, HHIP, HIBADH, HIC1, HIGD1B, HIP1, HK1, HLTF, HMCES, HMGB1, HMGCLL1, HMGN3, HNF1A, HNRNPA0, HNRNPA1, HNRNPDL, HNRNPH3, HOXA4, HOXB2, HOXB3, HOXB4, HOXB5, HP1BP3, HPS4, HRC, HSDL2, HSPA12A, HSPA2, HSPA4, HSPB1, HSPB2, HSPB6, HSPB7, HSPB8, HTR1F, HTRA3, ID1, ID3, ID4, IDH3B, IFI27, IFI27L2, IFITM1, IFITM2, IFITM3, IFT52, IFT57, IFT81, IGF2, IGF2BP2, IGFBP2, IGFBP4, IGFBP5, IGFBP6, IGFBP7, IGSF9B, IKBIP, IKZF4, IL17B, IL33, IL33R, IL34, ILK, IMMP1L, IMMP2L, IMMT, INAFM1, INAFM2, INHBA, INKA2, INMT, INPP4B, INPP5A, INSIG2, IPO7, IQGAP1, IRAG1, IRF3, IRS1, IRX2, ISCU, ISG20L2, ISLR, ISYNA1, ITCH, ITGA1, ITGA10, ITGA11, ITGA3, ITGA7, ITGA8, ITGAV, ITGB1, ITGB1BP1, ITGB3, ITIH5, ITM2B, ITM2C, ITPK1, ITPR1, JADE1, JAG1, JAK1, JAM3, JPH2, JUN, JUNB, JUND, KANK2, KARS1, KAT6B, KAZN, KBTBD13, KCMF1, KCNA5, KCNAB1, KCNB1, KCNC4, KCNE4, KCNJ8, KCNK17, KCNK3, KCNMB1, KCNMB4, KCNQ3, KCNQ4, KCNS3, KCNT1, KCTD10, KGD4, KIAA0040, KIAA0232, KIAA0319L, KIF5C, KIF9, KIFBP, KIRREL1, KITLG, KLC1, KLF9, KLHDC8B, KLHL23, KLHL24, KLHL30, KLHL42, KPNA1, KPNB1, KRABD1, KRT17, KTN1, KXD1, LAMA2, LAMA3, LAMA4, LAMA5, LAMB1, LAMB2, LAMC1, LAMC3, LAMTOR1, LAPTM4A, LARP1, LARP1B, LASP1NB, LBH, LCA5, LCAT, LDAF1, LDB3, LDHB, LDLRAD3, LEPROT, LGALS1, LGALS3BP, LGALSL, LGI2, LGI4, LGR6, LHFPL6, LHX2, LIMA1, LIMS1, LIMS2, LINGO1, LIX1L, LMBRD2, LMCD1, LMNA, LMO4, LMOD1, LNP1, LONP2, LOX, LOXL1, LOXL2, LPL, LPP, LRP1, LRRC10B, LRRC17, LRRC32, LRRC49, LRRC4B, LRRN3, LSAMP, LSM3, LSMEM2, LTBP1, LTBP2, LTBP4, LUC7L3, LUM, LYPD1, LYRM1, LYRM4, LZIC, LZTS1, LZTS2, MACF1, MAEA, MAF1, MAFF, MAGI2, MAMDC2, MAML2, MAP1A, MAP1B, MAP1LC3A, MAP2, MAP2K2, MAP3K20, MAP3K7CL, MAP4, MAP4K5, MAP7D1, MAP9, MAPDA, MAPK10, MAPRE2, MAPRE3, MARCKSL1, MARK1, MARVELD1, MBOAT2, MCAM, MCAT, MCM7, MDGA1, MDM2, ME3, MED13, MED24, MEF2C, MEF2D, MEIS1, MEIS3, MEOX2, METTL9, MEX3B, MFAP4, MFGE8, MFN2, MGAT3, MGAT5, MGP, MGST3, MICAL1, MICAL2, MICALL2, MICU3, MIEF1, MIF4GD, MINDY2, MLF1, MLLT11, MLXIPL, MLYCD, MMP11, MMP14, MMP2, MMP23B, MOB3B, MOCS1, MOK, MORF4L1, MORN2, MPHOSPH10, MPHOSPH6, MPHOSPH9, MPRIP, MRFAP1L1, MRGPRF, MRPL11, MRPL16, MRPL18, MRPL20, MRPL42, MRPL43, MRPL50, MRPS5, MRPS9, MRTFB, MSC, MSH3, MSI1, MSRB3, MSX1, MT1E, MT1M, MT2A, MTCL2, MTHFD2, MTIF3, MTLN, MTMR2, MTRES1, MTRFR, MTUS1, MTX2, MUSTN1, MX2, MXRA7, MXRA8, MYADM, MYH10, MYH11, MYH9, MYL12A, MYL3, MYL4, MYL6, MYL9, MYLIP, MYLK, MYO1C, MYO1D, MYOCD, MYOF, MYOZ1, NAA30, NAB1, NABP2, NADSYN1, NAGLU, NAP1L1, NAP1L5, NARS1, NBL1, NBR1, NCALD, NCK2, NCKAP5, NCOR1, NDN, NDRG2, NDUFA10, NDUFA8, NDUFAB1, NDUFAF2, NDUFAF3, NDUFAF4, NDUFC1, NDUFS3, NDUFS4, NDUFS5, NDUFS7, NDUFV1, NECTIN1, NEK4, NES, NET1, NEURL1B, NEXN, NFASC, NFATC4, NFIA, NFIB, NFIX, NFKBIL1, NGF, NGFR, NIBAN1, NIBAN2, NID1, NID2, NLGN2, NLRP1, NMD3, NMNAT2, NMUR1, NOSTRIN, NOTCH3, NPAS4, NPDC1, NPLOC4, NPNT, NPRL2, NPY1R, NPY5R, NR1D2, NR1H3, NR2F2, NR4A1, NRARP, NREP, NRGN, NRIP2, NRP1, NRXN3, NSMCE4A, NT5C, NT5DC2, NTAQ1, NTF3, NTM, NTMT1, NTN4, NTRK2, NTRK3, NUB1, NUCKS1, NUDT2, NUDT22, NUDT4, NUDT6, NUP155, NUP62, NUP85, NXN, NXNL2, NXPH3, NXPH4, OAF, OAT, OAZ2, ODAD3, OGDHL, OGN, OLFML1, OLFML2A, OLFML2B, OLFML3, OPA1, OR51E1, OR51E2, ORAI3, ORMDL1, OSBP, OSBPL11, OSBPL1A, OSBPL5, OSMR, OTUD6B, OTUD7B, P2RX1, P2RX3, P2RY14, P3H2, P3H3, PA2G4, PAAF1, PABIR1, PACSIN2, PAG1, PAIP2, PALLD, PALM2AKAP2, PALS1, PAM, PAMR1, PANK1, PAPPA, PARD6G, PARM1, PARP10, PARVA, PAWR, PBX1, PBX2, PBXIP1, PCBP3, PCDH18, PCDH7, PCDHA10, PCDHB12, PCDHB14, PCDHB15, PCDHB16, PCDHB4, PCDHB6, PCDHB7, PCOLCE, PCSK7, PDCD2L, PDCD5, PDE10A, PDE1A, PDE1B, PDE1C, PDE3A, PDE4C, PDE5A, PDE8B, PDGFA, PDGFRB, PDGFRL, PDK2, PDLIM1, PDLIM2, PDLIM3, PDLIM4, PDLIM5, PDLIM7, PDRG1, PDXDC1, PDZD2, PDZRN3, PDZRN4, PEAK1, PEAR1, PELI2, PELO, PET100, PET117, PFDN5, PFKM, PFN1, PFN2, PGF, PGM5, PGPEP1, PGR, PHACTR2, PHACTR4, PHAX, PHETA2, PHF5A, PHLDA1, PHLDA2, PHLDA3, PHLDB1, PHYHIP, PI15, PIGC, PINK1, PINLYP, PIP4P2, PIP5K1B, PKD1, PKD2, PKIG, PKNOX2, PKP4, PLA2G12A, PLA2G5, PLA2R1, PLAC9, PLAGL1, PLAT, PLAU, PLCB4, PLCE1, PLCL1, PLD5, PLEKHA4, PLEKHG2, PLEKHG3, PLEKHH2, PLEKHH3, PLEKHO1, PLGLB1, PLIN5, PLK2, PLN, PLOD2, PLPP1, PLPP4, PLPPR4, PLSCR4, PLTP, PLXDC1, PMEPA1, PMP22, PMPCB, PNISR, PNKD, PNMA1, PNMA2, PNRC1, PODN, POGLUT3, POLD2, POLD4, POLR2B, POLR2I, POLR3H, POPDC1, POPDC2, POSTN, PPARA, PPARG, PPDPF, PPFIA1, PPFIA2, PPFIBP1, PPIC, PPIL3, PPM1B, PPM1L, PPP1R12A, PPP1R12B, PPP1R12C, PPP1R14A, PPP1R14B, PPP1R15A, PPP2CB, PPP2R5A, PPP3CC, PPP4R2, PPP6C, PPP6R2, PRADC1, PRCD, PRDM16, PRELP, PRICKLE2, PRKAA1, PRKAA2, PRKAG1, PRKAR1A, PRKAR2A, PRKCI, PRKCZ, PRKG1, PRKRIP1, PRMT2, PROCR, PRP4K, PRPF3, PRR16, PRRC1, PRRT2, PRRX1, PRSS23, PRSS35, PRTFDC1, PRXL2A, PSMD1, PSMD12, PSMD13, PSMF1, PTAR1, PTEN, PTGER3, PTGES3L, PTGIR, PTH1R, PTK2, PTK7, PTMA, PTMS, PTN, PTP4A3, PTPN11, PTPN13, PTPN3, PTPN9, PTPRA, PTPRG, PTPRS, PTRH1, PTRHD1, PTS, PXDN, PXDNL, PYGM, PYGO1, QTMAN, RAB11B, RAB14, RAB18, RAB23, RAB31, RAB34, RAB3D, RAB6B, RABAC1, RAC1, RAD1, RADIL, RAP2A, RAPGEF5, RARB, RASA4, RASAL2, RASD1, RASD2, RASGRP2, RASL11A, RASL11B, RASL12, RASSF1, RBBP5, RBBP9, RBFOX2, RBM20, RBM24, RBM33, RBM42, RBMS1, RBMS3, RBP1, RBPMS, RBPMS2, RCAN2, RCC1L, RCN2, RCN3, RCSD1, REEP1, RELL1, REM1, REN, RERG, RERGL, RETREG2, REV3L, REXO4, RFC1, RFNG, RFTN2, RGL3, RGMA, RGS11, RGS16, RGS4, RGS5, RGS6, RGS7BP, RHBDF1, RHBDL2, RHOC, RHOQ, RIIAD1, RIMKLB, RING1, RIPOR3, RNASEH2C, RND3, RNF11, RNF122, RNF135, RNF150, RNF152, RNF180, RNF187, RNF24, RNMT, RNPEPL1, ROCK1, ROCK2, RPAP3, RPL13A, RPL21, RPL23A, RPL26, RPL3, RPL34, RPL35A, RPL37A, RPL41, RPL5, RPL6, RPL7A, RPL9, RPRD2, RPS25, RPS27, RPS27A, RPS27L, RPS3A, RPS6, RPS7, RPS8, RRAD, RRAS, RRP8, RSF1, RSRC1, RSRP1, RSU1, RTN2, RUFY1, RUNX1T1, RUSF1, RWDD1, RXFP1, RXRA, RYR2, S100A3, S100A6, S1PR3, SAMD14, SAP30BP, SASH1, SBDS, SCARB2, SCARF2, SCD5, SCG2, SCN3A, SCN4B, SCPEP1, SCRN1, SDAD1, SDF4, SDHAF2, SDHD, SDR39U1, SECISBP2, SELENOM, SELENOW, SEMA4C, SEMA5A, SEMA5B, SEPHS1, SERP2, SERPINE2, SERPINH1, SERPINI1, SERTAD1, SETBP1, SF3A1, SFMBT1, SFRP1, SFXN3, SFXN5, SGCA, SGCB, SGCD, SGCE, SGIP1, SH2D3C, SH3PXD2A, SH3RF1, SH3RF3, SHFL, SHISA6, SHPRH, SIX1, SKA2, SKIC3, SKP1, SLC12A2, SLC12A4, SLC13A5, SLC16A12, SLC16A4, SLC16A8, SLC17A7, SLC22A17, SLC23A2, SLC25A12, SLC25A16, SLC25A36, SLC27A3, SLC2A10, SLC2A3, SLC2A4, SLC2A4RG, SLC35B4, SLC35F1, SLC35H1, SLC38A10, SLC38A11, SLC39A1, SLC39A13, SLC39A14, SLC43A1, SLC43A3, SLC44A1, SLC44A2, SLC45A1, SLC6A1, SLC6A9, SLC75A1, SLC7A2, SLC8A1, SLCO1C1, SLCO3A1, SLIT2, SLIT3, SLMAP, SLN, SLTM, SLX9, SMAD3, SMARCB1, SMARCC1, SMARCD3, SMG1, SMG5, SMIM3, SMIM7, SMOC2, SMTN, SMTNL2, SNAI2, SNAPIN, SNCG, SNF8, SNRPA, SNX1, SNX21, SNX27, SNX31, SOBP, SOCS2, SOCS3, SOCS5, SOD3, SON, SORBS1, SORBS3, SORT1, SOX13, SOX4, SOX6, SPARC, SPARCL1, SPART, SPATA18, SPECC1, SPEG, SPRY1, SPRY2, SPRY4, SPRYD7, SPTB, SRI, SRL, SRM, SRP14, SRP68, SSBP2, SSNA1, SSPN, SSTR2, ST3GAL4, ST6GAL2, ST6GALNAC6, STARD13, STARD4, STARD7, STAU2, STEAP4, STING1, STK38L, STMN3, STOM, STON1, STUM, STX10, STX2, SULF1, SUMO2, SUSD2, SUSD5, SVEP1, SVIL, SWI5, SYDE1, SYNE1, SYNE2, SYNGAP1, SYNM, SYNPO, SYNPO2, SYNRG, SYT11, SYTL2, TAC4, TACC1, TADA1, TAF11, TAF1D, TAF8, TAGLN, TANC1, TAX1BP3, TBC1D1, TBCB, TBX2, TBX5, TCF15, TCF21, TCF23, TCF4, TCIM, TEAD2, TEAD3, TEKT3, TESC, TGFB1I1, TGFB2, TGFB3, THAP7, THBS1, THBS2, THBS4, THNSL2, THOC7, THRA, THSD7B, THUMPD3, THY1, TIAL1, TIMM23, TIMM9, TIMP2, TIMP3, TIMP4, TINAGL1, TLCD5, TLE1, TLE4, TLN1, TM9SF3, TMBIM1, TMC4, TMEM108, TMEM119, TMEM132E, TMEM138, TMEM165, TMEM167B, TMEM200A, TMEM200B, TMEM200C, TMEM203, TMEM204, TMEM259, TMEM38A, TMEM43, TMEM50B, TMEM51, TMEM63B, TMEM74B, TMOD1, TMTC1, TMTC3, TNC, TNFAIP6, TNFRSF21, TNFSF12, TNN, TNNC2, TNNI3K, TNNT3, TNRC6C, TNS1, TNS2, TOB2, TOM1L2, TOMM7, TOX2, TP53I11, TPBG, TPM1, TPM2, TPM4, TPPP3, TPRG1L, TPT1, TRABD2B, TRAF4, TRAF5, TRAK1, TRAPPC2L, TRIB2, TRIL, TRIM28, TRIM33, TRIM47, TRIP10, TRMT10C, TRMT9B, TRPC1, TRPC4, TRPC6, TRPV2, TSC22D1, TSLIG1, TSNAX, TSPAN15, TSPAN2, TSPAN3, TSPYL1, TSPYL4, TSPYL5, TTC1, TTC17, TTLL7, TTYH1, TUB, TUBA1A, TUBB6, TULP3, TUSC1, TUSC3, TUT4, TWIST1, TWIST2, TWSG1, U2AF2, U2SURP, UACA, UBA2, UBA5, UBA6, UBAC1, UBB, UBE2E1, UBE2E2, UBE2J2, UBE2M, UBE2Z, UBL3, UBL7, UBQLN1, UBQLN4, UBR5, UBXN4, UCKL1, UFD1, UNC13C, UNC5C, UPF1, UPF2, UPF3A, UQCC1, URI1, URM1, UROD, USP2, UTRN, VAMP2, VASN, VASP, VCAN, VCL, VGLL3, VIM, VIPR1, VIPR2, VLDLR, VPS13A, VPS35, VPS41, VSTM4, VTI1B, WASF2, WDR1, WDR43, WDR46, WEE1, WFDC1, WLS, WNT6, WRNIP1, WSB2, WTIP, XIRP1, XPO1, XPO5, XPR1, XRN1, XRN2, XTBD1, YAP1, YBX3, YPEL4, YTHDF1, YTHDF2, YWHAQ, YWHAZ, ZBTB10, ZBTB16, ZBTB38, ZBTB4, ZBTB44, ZBTB7C, ZC2HC1A, ZC3H15, ZC3HC1, ZDHHC1, ZDHHC14, ZEB1, ZEB2, ZFAND3, ZFHX3, ZFP36, ZFP36L1, ZFPL1, ZFTRAF1, ZFYVE19, ZFYVE21, ZMAT2, ZMAT3, ZNF154, ZNF25, ZNF33A, ZNF362, ZNF385D, ZNF423, ZNF444, ZNF451, ZNF462, ZNF511, ZNF532, ZNF580, ZNF593, ZNF641, ZNF652, ZNF655, ZNF660, ZNF677, ZNF703, ZNRF3, ZP1, ZSCAN18, ZYX
